Paper: PMC12356876
Gene lists read by software from the paper's tables and supplementary files (Rummagene). Names were converted to human gene symbols, whatever the organism studied; row order is not kept.

Column: 41598_2025_Article_16091.nxml-Table_3-Unnamed_0
Genes (10): F2, SGMS1, UBXN11, CS, ERMAP, C4B, INSRR, DDX41, QPCT, SMS
